Paper: PMC11672923
Gene lists read by software from the paper's tables and supplementary files (Rummagene). Names were converted to human gene symbols, whatever the organism studied; row order is not kept.

Column: antioxidants-13-01500.nxml-Table_1-Genes
Genes (8): IL6 SPTLC1 IL10 NLRP3 MTNR1A CEBPB AANAT SPTLC3
